Source: Rummagene, which extracts columns of genes from supplementary tables. Genes are given as human symbols even where the study used another organism, and not in the table's order.

Genes (8): C12orf57 C2 C3 C4A C5 C6 C7 C9
Column: sj-docx-1-dhj-10.1177_20552076241297059.docx-2-Unnamed_2

Paper: PMC11571260
